Paper: PMC9614032
Source: Rummagene, which extracts columns of genes from supplementary tables. Genes are given as human symbols even where the study used another organism, and not in the table's order.

Column: DataSheet1.docx-0-Antigen
Caption: Click here for additional data file
Genes (16): FOXG1 SOX17 BCL11B NKX2-1 SOX2 VIM OLIG2 TH PAX6 SATB2 POU5F1 TUBB3 GFAP MAP2 COL1A1 SLC17A7

Column: DataSheet1.docx-1-Gene_name
Caption: Click here for additional data file
Genes (6): SOX17 PAX6 POU5F1 NANOG ACTB GAPDH
